Source: Rummagene, which extracts columns of genes from supplementary tables. Genes are given as human symbols even where the study used another organism, and not in the table's order.

Genes (35): NQO2, CA13, NAE1, AKR1B1, PGF, OPRD1, NMUR2, NOX4, ACHE, RPS6KA3, ALDH2, CA9, TNF, BACE1, ADRA2C, EGFR, HTR2C, VCP, PTGS1, MAOA, HSP90AA1, CA12, IL2, ADORA1, CA2, DRD3, SLC6A2, PTGS2, SLC29A1, CA1, XDH, FLT3, VEGFA, PTPN1, ADRA2A
Column: TBSD_A_1886174_SM3027.docx-7-Table_S5_The_potential_target_of_Amentoflavone_Baicalin_Daidzin_and_Luteoloside_in_the_human_proteome_predicted_through_swiss_target_prediction_1

Paper: PMC7885726
